Gene lists read by software from the paper's tables and supplementary files (Rummagene). Names were converted to human gene symbols, whatever the organism studied; row order is not kept.

Genes (190): SKI, YTHDC2, MARK2, NUP98, FZD1, FKBP1A, CDS2, RAP1A, LENG8, PBX1, TULP3, STIM1, TET3, ZFP36L1, KICS2, GNAQ, IGFBP4, RNF38, BAK1, SPRY4, ADGRL1, CREB3L2, OPA3, MPP2, SLC30A7, ACKR2, UBE2H, TMEM9B, HOXC10, TRIM67, NAV2, C20orf96, ANKRD40, HYOU1, TFAP2A, ETF1, GPATCH8, SHC3, LRFN1, SLC22A23, C2CD2L, SDK1, HIPK2, ASXL1, NFAT5, POMT2, WDTC1, AP1S1, VPS37C, PRRT2, JPH2, SCUBE1, NEMP2, MYH14, ARL8A, EIF4EBP2, VAPB, WNT1, UBE2V1, NCKAP5L, JCAD, DLX3, KDM5C, HNRNPA2B1, MAFG, ZFHX3, RAP1GAP2, C9orf152, HERC3, SPRYD4, SMARCD1, RSPO4, RPH3A, USP37, LRRTM1, COXFA4L2, ZNF444, KCNH1, ABCG4, RPRD2, PLXNA1, GIGYF2, PTPRO, DAPK1, FGF23, PPP1R12B, RTKN, NFIX, MAPT, PARP11, IMPDH1, THTPA, SEPTIN6, ANKRD45, PIANP, ELL, CYB561D1, CADM3, SPSB1, CCND3, RND2, APBA1, SLC6A4, UBQLN2, PPARD, EYA3, DUSP8, SOX12, ESRRG, IGFBP5, TNRC6B, MBP, NDUFA10, UBQLN4, SOX11, PSD3, PLAGL2, XPNPEP3, FRMD8, SNU13, TP53INP2, AP1G1, ZBTB4, TNS1, HSD17B13, ARL3, EPHB1, SLC7A6, KCNC4, RUNX1T1, CNP, TP53I11, ACIN1, AP1S3, WIPF1, WASF2, AIF1L, ANKRD52, TBC1D24, SCN3B, UBE3A, BSN, CMKLR1, RASSF3, GNG4, BRWD3, TGOLN2, SMG6, IL2RG, RAB3IL1, HECTD4, PDPR, ARMH3, NALF2, CD44, PAX1, SP2, LSAMP, NIBAN2, ARHGEF9, FAM234B, POU2AF1, MLEC, NECTIN1, AGO1, JPH4, BZW1, NCOR2, CAPZB, LASP1, NPTXR, AR, TSPAN9, SLC1A3, CERS2, HNF4A, SPRY3, IFFO2, RFFL, GLYR1, KLK4, TCP11L1, UBE2D3, GATAD2B, METTL21A, MVB12B, RERE, SPATS2L, KIAA1210, RBM15B
Column: Table_2.xlsx-mirDIP-Unnamed_0
Caption: either osteoporotic fracture or osteoarthritis without osteoporosis ( Figure 1C , Figure S1A and **Table S2**)  Click here for additional data file

Paper: PMC8678599
